Paper: PMC8806825
Source: Rummagene, which extracts columns of genes from supplementary tables. Genes are given as human symbols even where the study used another organism, and not in the table's order.

Column: KBIE_12_1931642.nxml--Gene_symbol
Caption: statistics (gene-based P values) and identified the 127 most relevant genes in breast cancer (**Table 1**)  Significant genes in breast cancer identified using NetWASDVL2SNF8ADSLOR2AE1ACADVLOR2A5TRIM4GJC3TMEM161AITGA5SPDYE3LRRD1PHF23ATG9BDIDO1KRIT1CCND1SAP30BPGRID2IPMAFKSLC25A17TMEM184ATSC22D4SCAMP2ZCWPW1LRP1PEG10RBM33FNIP2TNRC6BMUC17MUC12C7orf61CSKAVILFGFR2OR12D2PILRBPDLIM4AZGP1WNT2MMDCARSATP6V0A4BMPERMPV17L2RBM48P4HA2PHLDA2NAP1L4NR2F6UBE2ZISYNA1CYP51A1CYP2S1MEPCEGIPCCSGDF15KCNN4NYAP1SLC2A4RBM39SH3RF1NPLOC4PIDD1MIEF1TFAP2DPARD6BPOTEJFNDC1DLX2NEUROG3SPEGRASSF3CBX7ELOF1WNT3IGFBP2SPTBN2DLL4FZD7PLCE1KLRC4PSTKASIC4NEUROD4ZDHHC24RSPO3SLC35D3ADCY3ABCG2DNAH9SMIM5CTDNEP1C12orf80FAM71E2GPRIN2SSBP4DLG4USHBP1CLDN7ZNF18TTLL6KCNK17PHF20TNP1ZBTB2RBM43PNLIPCASC10ELLSKIDA1MLLT10ODF3L1SPAG4TAAR8UBALD2LMAN1LLYPD5FGF7MSRB3SLC22A5ZNF420BAZ2ARNF175BBS1
Genes (125): SKIDA1, UBALD2, BAZ2A, TNRC6B, GPRIN2, WNT2, AVIL, MUC12, WNT3, SLC22A5, GDF15, NEUROD4, GRID2IP, CCND1, PLCE1, PIDD1, TSC22D4, KLRC4, DIDO1, LRRD1, AZGP1, KCNN4, GJC3, FGFR2, NYAP1, CSK, GIP, ADCY3, ATP6V0A4, CARS1, ATG9B, CIMAP1C, ZDHHC24, CYP2S1, ELL, RBM48, LRP1, TMEM161A, RNF175, NEUROG3, ABCG2, SPACDR, ASIC4, NAP1L4, DLG4, SLC25A17, POTEJ, SNF8, IGFBP2, TFAP2D, SLC35D3, ISYNA1, SSBP4, ELOF1, CLDN7, OR2AE1, RASSF3, KCNK17, DLL4, PNLIP, CTDNEP1, SCAMP2, OR2A5, ADSL, CYP51A1, CBX7, SPEG, DLX2, LMAN1L, SMIM5, RBM39, PHLDA2, MMD, P4HA2, FNIP2, KRIT1, ITGA5, BMPER, ZBTB2, SLC2A4, MEPCE, PSTK, MIEF1, MPV17L2, BBS1, MAFK, NR2F6, TNP1, PILRB, MLLT10, NPLOC4, ACADVL, RBM43, PARD6B, UBE2Z, PDLIM4, PEG10, DVL2, DNAH9, SH3RF1, TMEM184A, SAP30BP, GARIN5B, FGF7, FZD7, PHF23, ZNF18, PHF20, FNDC1, TTLL6, TAAR8, MSRB3, SPDYE3, RBM33, ZNF420, LYPD5, USHBP1, RSPO3, MUC17, ZCWPW1, SPAG4, SPTBN2, TRIM4, OR12D2, CCS
